Paper: PMC6670011
Gene lists read by software from the paper's tables and supplementary files (Rummagene). Names were converted to human gene symbols, whatever the organism studied; row order is not kept.

Column: MOL2-13-1669-s002.xlsx-Primer-Unnamed_1
Caption: 100 and 175 bp. Characteristics and sequences of all primers can be found in **Table S1**  Table S1. List and characteristics of primers in the amplicon panel  Click here for additional data file
Genes (22): APC BRAF DPYD ERBB3 FBXW7 GNAS KRAS MLH1 MLH3 MSH6 NRAS PIK3CA PMS2 PTEN SMAD2 SMAD3 SMAD4 TGFBR2 TP53 TYMP TYMS UPP1
